Gene lists read by software from the paper's tables and supplementary files (Rummagene). Names were converted to human gene symbols, whatever the organism studied; row order is not kept.

Genes (8): CD27 CD274 CD40 CD70 CTLA4 TNFRSF18 TNFRSF4 TNFRSF9
Column: JIR2015-158038.nxml--Target

Paper: PMC4641952
